Paper: PMC9251191
Gene lists read by software from the paper's tables and supplementary files (Rummagene). Names were converted to human gene symbols, whatever the organism studied; row order is not kept.

Column: Table_1.xlsx-RNA_data-Supplement_Table_4_RNA_sequencing_data_of_cytokines_and_adhesion_molecules
Caption: BM aspirates were acquired from patients ( **Supplementary Table 1**)  Click here for additional data file
Genes (11): BMP4, BMP5, BMP8B, CLDN4, CNTNAP2, CXCL1, CXCL5, IL20RA, IL22RA1, IL24, TNFRSF19
